Paper: PMC12237674
Gene lists read by software from the paper's tables and supplementary files (Rummagene). Names were converted to human gene symbols, whatever the organism studied; row order is not kept.

Column: Table1.docx-0-Primers
Genes (9): ATG5, BNIP3, MTTP, NFE2L2, PINK1, PPIB, SOD2, TFAM, UBA1
